Paper: PMC5472622
Gene lists read by software from the paper's tables and supplementary files (Rummagene). Names were converted to human gene symbols, whatever the organism studied; row order is not kept.

Column: 41598_2017_3837_MOESM2_ESM.xls-A549_HyperDMR-SYMBOL
Caption: Infinium 450 K statistics for each cell line was in the Supplemental Material Section **2**  Suppl. Dataset
Genes (385): ABHD15, ABL1, ACOT2, ADGRG2, ADM, ADNP, ADRA1D, AFAP1L2, AGAP1, AGMAT, AGPAT3, AGRN, AHDC1, AHNAK, AHNAK2, AIFM2, ALAS1, ALDH1A3, ANKRD13B, ANKRD27, ANKRD33B, APBA2, APBB2, AR, ARHGDIA, ARL4C, ARL4D, ARSD, ASPSCR1, ATP10A, ATP13A2, ATP8B1, B4GALNT1, BAD, BCKDHB, BCL2L1, BCL2L11, BCL6, BEX3, BSG, CACNA1H, CACNG7, CAMK2N1, CARD10, CCBE1, CCDC97, CCND1, CCNJL, CCT8, CD47, CDC14B, CDC42EP1, CDH1, CDH4, CEBPA, CELSR1, CELSR3, CHTF18, CIAO3, CIT, CITED4, CLCF1, CMIP, CNKSR2, CNN3, CNNM1, CNTN1, COL18A1, COL4A1, COL4A2, COL7A1, CPLX2, CPM, CPNE7, CPNE8, CRIP1, CTSZ, CYP1B1, CYP26B1, DCDC2, DHRS3, DIPK1B, DLGAP4, DNAAF5, DOCK10, DOT1L, DPP9, DPYSL3, DRAP1, DUSP4, DUSP5, DVL1, DZIP1, EDN1, EGFL7, EGFR, EID3, ELF3, ENOSF1, EPHB2, EPS8L2, ERBB2, ERICH1, ESS2, EVC, FADS2, FAM114A1, FAM89A, FAT1, FBLIM1, FBLN1, FBN2, FBRSL1, FBXL18, FBXO10, FBXO41, FCHO1, FMN2, FOXA1, FOXA2, FOXE1, FOXK1, FZD8, GABRA5, GABRB3, GABRE, GALNT13, GALNT14, GDF15, GFM1, GLI2, GNAS, GOLM1, GPRASP3, GPSM1, GPX1, GPX2, GPX4, GRAMD4, GRB10, GREM1, GSN, GSTP1, H2AJ, HAPLN3, HDAC4, HDAC7, HECW1, HMGA1, HNF1A, HNF1B, HOXA3, HR, HTATIP2, ID4, IGF2BP1, IGF2BP2, INF2, INHBB, INO80E, INPP5A, IQSEC1, IRF2BPL, IRS1, IRS2, ITGA6, ITPRIPL2, JCAD, KBTBD11, KCTD1, KDM2A, KDM4B, KDM4C, KIAA1217, KIFC3, KLF4, KLHL17, KRT7, KRT81, LAMA3, LAMA5, LAMB1, LAMC2, LDOC1, LIF, LMNA, LPAR1, LRFN1, LXN, MACF1, MAD2L2, MAFG, MAFK, MALL, MAP2K2, MAP7D2, MAST4, MBD1, MCUB, ME1, MED16, MEGF6, MEIOC, MEST, MFHAS1, MID2, MIDN, MLXIP, MN1, MOCOS, MPDU1, MVP, MYEOV, MYNN, MYO1D, NCOR2, NEFL, NEK6, NFIC, NGEF, NHERF2, NKX2-5, NLRX1, NOC2L, NOL4L, NPAS2, NPEPL1, NPTX1, NR0B1, NR2F6, NRG1, NTN4, NTRK3, NUAK1, NUAK2, OBSL1, P4HTM, PABPC3, PAPLN, PAPPA, PARD3, PCSK1N, PCSK5, PDE10A, PDE4B, PDLIM7, PDXK, PFKP, PHF19, PHLDA3, PIGQ, PKD1, PKDCC, PKN1, PKP3, PLEC, PLEKHA7, PLIN2, PLIN3, PLPP2, PMEPA1, PMF1, PNPLA6, POLR1G, PON3, PPP1R13L, PPP1R3B, PPP1R3C, PPP2R2C, PRAF2, PRKRA, PRR12, PRTFDC1, PTDSS2, PTGR1, PTK2B, PTPRM, PXDN, PYCARD, QPCT, RAB34, RAB36, RAP1GAP, RARA, RARRES1, RASSF1, RBM24, RGS20, RGS3, RHOB, RHPN2, RIN2, RIPK4, RNF123, RNF135, ROR1, RPL23A, RRBP1, RSPO3, RTEL1, RTL8B, RUFY1, RUNX3, RXRA, SAMD11, SBNO2, SCNN1A, SDCCAG8, SEL1L3, SEPTIN10, SEPTIN9, SFRP1, SH2D5, SH3GL1, SIK1, SIPA1, SLC16A2, SLC16A5, SLC25A1, SLC35F3, SLC47A1, SLC7A5, SOCS3, SORBS3, SOX9, SPHK2, SPINT2, SPOCK1, SRC, SSBP4, SSH3, ST6GAL2, STARD3, STK11, SVIL, SYNM, TACC1, TAPBP, TBC1D16, TCEAL3, TCF3, TCF7L2, TCIRG1, TEDC1, THBD, TIMM44, TLE5, TMEM184A, TNFAIP2, TNS3, TP53I13, TP53INP2, TPM2, TPM4, TRABD, TRIM47, TRIP10, TSPAN14, TUBB2B, TUSC3, TXNRD1, UBTF, UCHL1, UNKL, UQCC4, USP10, VPS26C, VSIG10L, WDR24, WTIP, WWTR1, YIF1B, ZBTB7A, ZBTB7B, ZC3HAV1L, ZFHX4, ZFP64, ZMIZ1, ZMYM2, ZNF236, ZNF385A, ZNF462, ZNF765, ZP3, ZYG11A

Column: 41598_2017_3837_MOESM2_ESM.xls-A549_HypoDMR-SYMBOL
Caption: Infinium 450 K statistics for each cell line was in the Supplemental Material Section **2**  Suppl. Dataset
Genes (572): ABCA2, ABTB3, ACAP3, ACBD4, ACD, ACTA1, ADAMTS15, ADGRB2, ADPRS, ADRA1B, AGAP3, AGPAT2, AGPAT3, AGRN, AKT3, ALDH1A3, AMH, ANKMY1, ANP32A, ANPEP, ARHGAP23, ARHGAP27, ARHGAP44, ARHGAP45, ARHGEF10, ARHGEF40, ARPC1B, ARRDC2, ASPNAT, ATOH8, ATP10A, ATP2A3, ATP2B4, ATP5F1D, ATP5MC2, ATP6V0C, ATP8B2, ATP9B, B3GNT2, B3GNT9, B9D1, BAHCC1, BAHD1, BAIAP2, BCAP31, BCL2L11, BCL3, BCL7C, BCOR, BCR, BIN1, BLOC1S3, BMAL1, BMP1, BNIP3, BUB3, C17orf58, C1QL1, C1QTNF1, C1orf198, C1orf35, CABLES1, CABLES2, CACNA1G, CACNA1H, CACNG6, CACNG7, CALML4, CAMTA1, CAPN5, CARHSP1, CAST, CBX4, CBX8, CCDC102A, CCDC106, CCDC57, CCDC85C, CCDC88C, CCDC9B, CCND1, CD151, CD24, CD81, CDH4, CDK2AP1, CDK6, CDRT4, CEBPA, CELSR1, CELSR3, CENPT, CFD, CHLSN, CHST12, CHST7, CLCN4, CLCN6, CLDN15, CLIP2, CMBL, CNNM2, CNPY4, CNTNAP3, COL12A1, COL18A1, COL1A1, COL27A1, COL4A1, COL4A2, COL5A1, COL6A2, CPNE7, CPT1A, CRAMP1, CRIP2, CSK, CTBP2, CUX1, CXXC5, CYB561, CYB5A, CYP26A1, CYP26B1, DAB2IP, DAZAP1, DCTN1, DEDD2, DGAT1, DGKG, DGKZ, DGLUCY, DIDO1, DIXDC1, DLL3, DNAJC22, DNM1, DNM2, DPYSL4, DSP, DTX4, DUS1L, DUSP4, DZIP1, ECE2, EEF1A2, EEF1D, EFEMP1, EFNA1, EFR3B, EGFL7, EHD1, EHD3, EPOP, EPPK1, EPS15L1, EPS8L2, ERICH1, ETS1, ETV6, EXT1, FAM167A, FAM193A, FAM53B, FBRSL1, FBXO17, FCGBP, FGFR1, FKBP10, FMNL1, FNBP1, FOSL1, FOXA2, FOXE1, FOXF2, FOXP4, FRMD6, FXYD5, FZD7, GAA, GABRA5, GALE, GATA3, GBF1, GFER, GFPT2, GINS2, GLDC, GLI2, GLIPR2, GLUL, GMPPA, GNA11, GNAS, GNB2, GNG4, GOLGA3, GOLGA8A, GPC1, GPR39, GPRC5B, GPRC5C, GPRIN2, GPSM1, GPT2, GPX4, GRIN2D, GRWD1, GSDMD, GTF2IRD1, GYG2, H1-10, HCN2, HDAC4, HECW1, HEXIM1, HHEX, HM13, HNRNPL, HNRNPM, HOXA3, HOXB3, HOXB6, HOXC13, HOXC6, HOXC9, HR, HSDL1, HSF4, HSP90AA1, HSPA12A, HTRA1, HTRA3, IFT140, IFT38, IGF2BP1, IL17RA, IL17RC, IMPDH1, INSR, IQSEC1, IRS2, ITGA11, ITGB4, ITM2C, ITPK1, ITPR1, JAG2, JAKMIP3, KANK1, KCNAB2, KCNH1, KCNN4, KCTD1, KDM2B, KIAA1191, KIAA1217, KIAA1671, KIFC2, KIRREL3, KLC2, KLF11, KLF2, KLF4, KLHDC4, KREMEN1, KRT19, KRT73, KRT82, KRT84, KSR2, LAMA3, LHFPL2, LIF, LIMS1, LMNB2, LONP1, LRP3, LRRC14, LRRK1, LTBP3, LTBP4, LYN, LYNX1, MAD2L2, MAEA, MAGI1, MAML3, MANEAL, MAP2K3, MAP3K6, MAPK14, MAPK7, MAPRE3, MBP, MCAM, MDGA1, MDK, MEGF6, MEIS2, MELTF, MGAT5B, MGRN1, MGST2, MIB2, MICALL2, MICOS13, MLLT6, MMP15, MN1, MOB2, MSC, MUC5B, MUC6, MYH14, MYO15B, MYO1D, MYORG, MZF1, NADK, NALCN, NAV1, NBEA, NBEAL2, NBL1, NCOR2, NCS1, NECAB3, NES, NFE2L3, NFIL3, NGEF, NHS, NHSL3, NICOL1, NID1, NKX2-5, NOL4L, NOTCH1, NPR3, NR2F2, NR5A2, NRP2, NSD1, NUP210, NUTF2, NXN, OBSCN, OPLAH, OSBP2, OSBPL10, OSBPL5, OXTR, P2RY6, P3H4, PALLD, PALM, PANK4, PAPLN, PAQR4, PAQR6, PAQR7, PARVB, PCSK1N, PDGFA, PDLIM1, PDXK, PEAR1, PER1, PEX16, PFKFB3, PGAP6, PGGHG, PHACTR2, PHLDB1, PHPT1, PIF1, PIM2, PIP5K1C, PITX1, PKP3, PLCXD1, PLEC, PLEKHG3, PLSCR3, PLXNB2, PMEPA1, PNPLA4, PNPLA6, PODXL, POLG, PPDPF, PPP1R13B, PPP1R14A, PPP1R16A, PPP2R2C, PPP2R5C, PRELID1, PRICKLE3, PRKAR1B, PRKCD, PRPF6, PRPH, PRR5, PRSS3, PSD3, PSENEN, PTGR3, PTPRF, PTPRS, PTPRU, PTTG1IP, RAB11FIP1, RAB1B, RAB24, RAB36, RAI1, RAP1GAP2, RARG, RASSF1, RASSF7, RBM38, RCCD1, RFX1, RGS20, RGS3, RHEB, RIN3, RIPOR1, RNASEH2A, RNF166, RNF216, RNF220, ROGDI, RPH3AL, RPL13, RPP25, RPS6KA3, RTKN, RTN4RL2, RUNX3, RUSC1, RXRA, SAMD11, SBNO2, SCAMP4, SCHIP1, SCN8A, SDC3, SDCCAG8, SEC31B, SEMA3B, SEPTIN5, SEPTIN6, SEPTIN9, SERF2, SERINC2, SERPINE2, SEZ6L2, SF3B2, SFMBT2, SGK1, SH2D3A, SH3GL1, SH3PXD2A, SHANK2, SHROOM1, SIGIRR, SIM2, SIPA1L3, SKI, SLC12A7, SLC12A9, SLC16A3, SLC19A1, SLC22A3, SLC25A29, SLC27A5, SLC2A4RG, SLC35F3, SLC37A4, SLC38A10, SLC41A3, SLC4A11, SLFN13, SMTN, SNAPC2, SND1, SNX29, SOCS2, SOX9, SPEG, SRRM1, SSBP3, SSBP4, SSH1, STARD10, STK3, STK32B, STK32C, STRN4, STX16, SYNPO, TACC2, TADA2B, TAF6, TBC1D16, TBC1D22A, TBCD, TCAF1, TCF7, TCF7L1, TESC, TFAP2A, TFAP2C, TGFB1I1, TGIF2, THAP11, THAP4, THBD, THSD4, TIGD5, TLE3, TMEM115, TMEM131L, TMEM97, TNK2, TNPO2, TNRC18, TNS3, TP53INP1, TRABD, TRADD, TRAPPC6A, TRIM59, TRIP6, TSC22D3, TSPAN4, TTC28, TUBA8, TUBB3, TUBB6, TXNRD2, UBE2I, UBE2M, UCKL1, UQCC4, VTN, WFS1, WNK2, WNT7B, WRAP73, YDJC, ZC3H3, ZCCHC24, ZDHHC24, ZEB2, ZFHX3, ZFHX4, ZFTA, ZMIZ1, ZNF292, ZNF331, ZNF469, ZNF48, ZNF529, ZNF580, ZNF581, ZNF584, ZNF710, ZNRF3, ZP3

Column: 41598_2017_3837_MOESM2_ESM.xls-MCF7_HyperDMR-SYMBOL
Caption: Infinium 450 K statistics for each cell line was in the Supplemental Material Section **2**  Suppl. Dataset
Genes (464): ABL1, ACAP3, ACP1, ACVR1B, ADAMTS13, ADAP1, ADAT3, AGAP1, AGAP3, AGRN, AJM1, ALAS1, ALDH16A1, ALDH1A3, AMIGO3, AMZ1, ANKMY1, ANKRD11, AP2A1, ARHGAP23, ARHGAP27, ARHGAP40, ARHGAP45, ARHGEF18, ARHGEF26, ARID3A, ARPC1B, ARSG, ASPSCR1, ATP2B4, ATP6V0D1, ATP8B1, ATP8B2, BAIAP2, BAIAP2L2, BCKDHB, BCL7A, BICRA, BID, BLOC1S3, BRF1, BSG, BTBD6, C1orf198, C6orf132, CABLES1, CABLES2, CACNA1H, CACNG4, CAMTA1, CARD10, CARM1, CARS2, CBFA2T3, CBX4, CCDC57, CCDC9B, CCL28, CD47, CD63, CDC42BPG, CDC50B, CDH1, CDK5, CDK6, CELSR1, CFAP251, CHD7, CHLSN, CHMP6, CHTF18, CIAO3, CLDN4, CLDN7, CLIP2, CMYA5, CNKSR1, CNNM2, CNPY4, COG1, COL6A1, CPT1A, CRAMP1, CRIP2, CSF2RA, CSK, CSNK1G2, CTSD, CUX2, CYB561, CYP1B1, DAPK3, DENND2D, DGLUCY, DIXDC1, DLGAP4, DNAJB12, DNASE1L2, DNASE2, DPP9, DPYSL4, DSC2, DSG2, DSP, DUS1L, DUSP8, E4F1, EDN1, EFNA1, EFNA3, EGLN3, EHMT2, EIF2AK4, EIF3B, EIF4EBP1, ELF3, ELL3, ELMO3, ENOSF1, EPB41L1, EPCAM, EPHA1, EPPK1, EPS8L2, ERICH1, ESRP2, EVL, EXD3, FAAH, FAM110A, FAM161B, FASTK, FBRSL1, FBXL5, FBXO2, FBXO41, FCSK, FGF12, FLNA, FOXA1, FOXK1, FOXP4, FRAT1, FUT1, FUZ, FZD7, FZR1, GALE, GALNT3, GALNT6, GASK1B, GATA3, GCAT, GFM1, GINS2, GLUL, GNAS, GNB2, GNMT, GPR160, GPSM1, GPT2, GRB10, GRHL2, GRIK3, GRTP1, GRWD1, H1-0, HDAC4, HIPK2, HIVEP3, HLCS, HMG20B, HNRNPM, HOXC11, HOXC13, HOXC4, HPCAL1, HPN, HR, HS6ST1, HSPA4L, HTATIP2, IBA57, IDUA, IFITM10, IFT140, IGF1R, IL17RC, IL17RE, IMPDH1, INF2, INHBB, INO80E, INPP5A, IQSEC1, IRF6, IRF7, IRS1, IRX2, IRX3, IRX5, ITGA6, ITGB4, ITPK1, JAG2, KAZALD1, KCNMB3, KCTD1, KCTD15, KDM2A, KDM2B, KDM4B, KDM4C, KIFC3, KLC1, KLF4, KLHDC4, KLHDC9, KLK6, KMT5B, KREMEN2, KRT19, LAD1, LAMA3, LAMC2, LFNG, LGALS3BP, LHFPL2, LMNTD2, LMX1B, LOXL1, LPAR2, LPCAT1, LRATD1, LRATD2, LRCH4, LRPAP1, LRRC14, LRRC8E, LRRFIP1, LRRK1, LTBP3, LTBP4, LYNX1, MACROD1, MAD1L1, MAF, MANEAL, MAP6D1, MAPK15, MARCKS, MARVELD2, MAST4, MBD1, MCC, MCF2L, MCM2, MCRIP2, MCUB, ME1, MEGF8, MELTF, MEST, METRNL, MFHAS1, MGA, MGRN1, MICALL1, MICALL2, MLLT1, MLXIP, MOB2, MTA1, MYNN, NADK, NBEAL2, NCAM2, NEIL1, NEK6, NFIC, NHS, NIBAN2, NOL4L, NOTCH3, NPEPL1, NPNT, NR2F6, NSUN7, OBSCN, OLFM1, OSR2, OVOL1, P2RX2, P4HTM, PAK4, PCGF3, PDXK, PDZRN3, PEMT, PGR, PHF19, PIM3, PKD1, PKIB, PKP3, PLCB3, PLEC, PLEKHA7, PLEKHG4, PLEKHG5, PLXNB1, PLXNB2, PLXND1, PPFIA3, PPP1R13B, PPP2R2C, PPP2R3B, PRKAG2, PRKCD, PRKCZ, PTDSS2, PTK2B, PTK6, PTMA, PTPRS, PUSL1, PWWP2B, PXDN, RAB11FIP1, RAI1, RAP1GAP2, RAPGEFL1, RASSF1, RASSF7, RBM38, REEP6, RGS3, RHBDL1, RHEB, RHOB, RNF123, RNF135, RNF213, RPL13, RPUSD3, RRBP1, RSAD1, RTKN, RTN4RL1, RUFY1, RUSC1, RXRA, SBNO2, SCAMP4, SCIN, SCNN1A, SEC14L1, SELENOO, SEPTIN10, SEPTIN9, SERF2, SFMBT2, SH3BP2, SH3YL1, SHANK2, SIGIRR, SIPA1, SIX4, SLC12A8, SLC12A9, SLC16A6, SLC19A1, SLC25A1, SLC25A29, SLC26A1, SLC2A10, SLC2A11, SLC34A3, SLC35E1, SLC4A2, SLC9D1, SND1, SPDEF, SPHK2, SPINT2, SPPL2B, SPTBN2, SRRM2, SSBP3, SSH3, STARD10, STC2, STK3, STRN4, STUB1, STX2, SULT1A1, SYDE1, TACSTD2, TAF4, TAF6, TBC1D16, TBC1D17, TBCD, TCAF1, TCF7L2, TCHP, TCIRG1, TDRD5, TEAD3, TECPR2, TMC6, TMEM106A, TMEM14C, TMEM184A, TNK2, TOM1, TP53INP1, TPM4, TPRN, TRANK1, TRAPPC6A, TRIL, TRIM2, TRIM45, TRIM47, TRIM62, TRIP10, TRIP6, TRPM2, TSC22D4, TSPAN4, TSPYL5, TSTD1, TUSC3, TYW2, UAP1L1, UBXN11, UNK, UPF1, UST, VAV2, VPS26C, WDR90, WFS1, WNT7B, WTIP, XAB2, XRCC3, YIF1B, ZBTB12, ZBTB7B, ZFPM1, ZG16B, ZMIZ1, ZMYM2, ZMYND10, ZNF236, ZNF418, ZNF703, ZNRF3, ZSCAN30, ZYG11A

Column: 41598_2017_3837_MOESM2_ESM.xls-MCF7_HypoDMR-SYMBOL
Caption: Infinium 450 K statistics for each cell line was in the Supplemental Material Section **2**  Suppl. Dataset
Genes (847): A1BG, AAAS, ABCA2, ABCA3, ABCD1, ABCG1, ABHD15, ABHD8, ABR, ACBD4, ACD, ACSF2, ACTA1, ADAM15, ADAMTS13, ADAP1, ADCY1, ADD3, ADGRB2, ADGRL1, ADM, ADM2, ADNP, ADRA2C, AFAP1L2, AFF3, AGAP3, AGPAT2, AGPAT3, AGRN, AHDC1, AHNAK, AHNAK2, AIF1L, AJM1, AKAP12, ALAS1, ALDH1A3, ALDH2, ALOXE3, ALS2CL, AMH, AMZ1, ANAPC2, ANKRD13B, ANKRD30BL, ANKRD34A, ANO1, ANO8, ANP32A, APBB2, APOO, AQP3, ARFGEF3, ARHGAP23, ARHGAP27, ARHGAP4, ARHGAP45, ARHGDIA, ARHGEF10, ARHGEF17, ARHGEF19, ARHGEF4, ARHGEF6, ARHGEF7, ARL4D, ARRDC2, ARSD, ASS1, ASTN2, ATF3, ATP10A, ATP2B4, ATP8B2, ATP9B, ATXN1, B4GALNT4, B9D1, BAHCC1, BAIAP3, BCAP31, BCL11B, BCL2L1, BCL2L11, BCL3, BCL6, BCL7C, BCOR, BICDL2, BLVRB, BMP1, BMP4, BUB3, C1orf159, C2CD2, C6orf132, CABLES2, CACNA1H, CALML4, CAMK1D, CAMSAP1, CAMTA1, CAPN2, CAPN5, CARM1, CASZ1, CAV2, CAVIN1, CBFA2T2, CBFA2T3, CBLC, CBS, CBX4, CBX7, CBX8, CCDC106, CCDC85B, CCDC85C, CCDC97, CCND1, CCNJL, CD151, CD302, CDC14B, CDC25A, CDC42EP3, CDCA4, CDCA7, CDCP1, CDH3, CDK2AP1, CDK6, CDKL5, CDRT4, CEBPA, CELSR1, CELSR3, CHCHD10, CHD5, CHLSN, CHMP2A, CHST1, CHST11, CHST12, CKB, CLCF1, CLDN1, CLIC6, CLIP2, CLMB, CMIP, CNN3, COASY, COL12A1, COL18A1, COL27A1, COL5A1, COL6A1, COL7A1, CPAMD8, CPLX1, CPNE7, CRABP2, CRACR2B, CRAT, CRIP1, CRIP2, CRLF1, CROCC, CRTC1, CTBP2, CTF1, CTSA, CTSF, CTSZ, CTXN1, CUX1, CUX2, CXXC5, CYB561, CYS1, DAB2IP, DAGLA, DDAH2, DDX6, DEDD2, DGKA, DGKQ, DGKZ, DIDO1, DIPK1B, DLG2, DLL1, DLX1, DNAJC17, DNM2, DOCK1, DOK7, DPYSL2, DPYSL4, DSCAM, DSE, DTX4, DUS1L, EBF4, ECE1, ECE2, EEF1A2, EFEMP1, EFHD1, EFNA3, EFNA5, EFS, EGFR, EHD1, ELF4, EML2, EPHB6, EPN3, EPS8L1, EPS8L2, ESPN, ESS2, ETV6, EVC, EXD3, EXT1, FADS1, FADS2, FAM110B, FAM131A, FAM169A, FAM171A1, FAM174C, FAM193A, FAM20C, FAM3A, FAM43A, FAM53B, FASTK, FBLN1, FBN2, FBRSL1, FBXL16, FBXL8, FBXO30, FBXO32, FEZ1, FGF11, FGF12, FGFR2, FGFR3, FHL1, FIBP, FJX1, FKBP10, FMNL1, FNBP1, FOXA1, FOXD2, FOXJ1, FOXN3, FOXP4, FRMD4A, FRMD6, FSCN1, FSTL1, FURIN, FUT2, FXYD5, FYN, FZD5, FZD7, GABBR1, GAS6, GAS7, GATA2, GATD3, GDF15, GDI1, GJC1, GLDC, GLI3, GLI4, GMDS, GMPPA, GNA11, GNAS, GNE, GOLGA3, GOLGA8A, GOLM1, GPC4, GPR132, GPR153, GPR158, GPR176, GPT, GREB1, GRHL3, GRIK3, GRIN1, GRK6, GSDMD, GSTM4, GTF2IRD1, H1-10, HAUS7, HCN2, HDAC6, HDAC7, HDAC9, HEMK1, HEXIM1, HIVEP3, HMGA1, HMGA2, HOXB2, HOXB3, HOXC10, HOXC13, HOXC4, HOXC6, HOXC8, HOXC9, HR, HSF4, HTRA1, ICOSLG, IDUA, IFFO2, IFT140, IFT38, IGDCC3, IGFBP5, IGSF9, INHBB, IQSEC1, IRF2BPL, IRS2, IRX2, IRX3, ISOC2, ISYNA1, ITGB4, ITM2C, ITPKA, ITPKB, ITPR1, ITPRIPL2, JAG2, JPH2, KAZN, KCNC3, KCNG1, KCNMA1, KCNN4, KDELR1, KDM2A, KDM2B, KIAA0513, KIAA1191, KIAA1217, KIAA1671, KIFC3, KLC2, KLC3, KLF13, KLF4, KLF6, KLHDC7A, KLHL13, KLHL15, KREMEN1, KREMEN2, KRT23, KRT7, KSR2, L1CAM, L3MBTL1, LAMA5, LAMB1, LARGE2, LEMD2, LFNG, LHPP, LIME1, LIMS1, LIN28A, LMF1, LMNTD2, LMTK3, LMX1B, LPAR1, LRBA, LRIF1, LRPAP1, LRRC14, LRRFIP1, LRRK1, LRRN1, LRRN2, LTBP2, LTBP3, LTBP4, LYN, MACF1, MACROD1, MAD2L2, MAEA, MAFG, MAGI1, MAML3, MAP1B, MAP3K6, MAP7D1, MAPK11, MAPK13, MAPK14, MAPK15, MAPK7, MAPK8IP1, MAPRE3, MAPT, MARK1, MB, MCAM, MCF2L, MDFIC, MDGA2, ME2, MECOM, MEGF6, MEGF8, MEX3A, MGMT, MICA, MICAL1, MKX, MLX, MLXIPL, MOB2, MOSPD1, MPP2, MRC2, MRPL34, MSI1, MX1, MXRA8, MYADM, MYH14, MYLK, MYO15B, MYO1C, MYO1D, MZF1, NACC2, NADK, NALF1, NAPRT, NAV2, NBEA, NBL1, NCOR2, NCS1, NEK9, NETO2, NFATC1, NFATC3, NFATC4, NFE2L3, NFIC, NFIX, NGEF, NHS, NLGN2, NLGN4X, NLRX1, NMNAT2, NOTCH1, NOTCH3, NPAS2, NR2F2, NR2F6, NTN1, NUAK1, NXN, NXPH4, NYNRIN, OBSCN, OBSL1, ODAD3, ODC1, OGDHL, OLFM1, OPLAH, OSBPL10, OSBPL3, OSBPL5, OSR2, OXCT1, P3H4, PABPC3, PACS2, PACSIN3, PALLD, PAM, PANK4, PAPLN, PAQR4, PAQR6, PAQR7, PARD3, PARD6A, PAX9, PCDH7, PCDHB5, PCDHGA1, PCDHGA10, PCDHGA6, PCDHGA7, PCDHGB1, PCDHGB2, PCDHGB4, PCDHGB5, PCDHGC3, PCP4L1, PCSK6, PDE4DIP, PDGFA, PDK3, PDZD4, PEX6, PFKFB2, PFKFB3, PFKP, PGGHG, PHACTR1, PHACTR2, PHF8, PHLDB1, PHPT1, PIF1, PIP5K1C, PITPNM1, PITX1, PKD1, PKD1L1, PKN3, PKP3, PLCD1, PLCE1, PLD3, PLEKHG1, PLEKHG3, PLEKHG5, PLEKHN1, PLIN3, PLIN4, PLP2, PLPP2, PLS3, PLXNB2, PLXND1, PMEPA1, PMF1, PNKD, PNPLA3, PNPLA4, PNPLA6, POFUT2, POLA1, POLR3GL, PON3, POU2F3, PPARA, PPM1M, PPP1R13L, PPP1R16A, PPP2R2C, PPP2R5C, PPP4R4, PRELID1, PRKAG2, PRRT3, PRX, PSAT1, PSTPIP2, PTGER4, PTGR3, PTK6, PTMS, PTPA, PTPN21, PTPRF, PTPRJ, PTPRS, PVR, PXDN, PYCARD, PYM1, RAB11FIP4, RAB1B, RAB24, RAB34, RAB6B, RAD52, RAI1, RAP1GAP2, RAPGEF3, RAPGEFL1, RARA, RARG, RASGEF1A, RASSF5, RASSF7, RCCD1, RECQL4, RFX1, RFX2, RGL3, RGS3, RHOC, RHPN2, RIN2, RIPOR1, RNF166, RNF216, RNF220, RNF44, ROR2, RPL23A, RSPO1, RSRC1, RTEL1, RTN4RL1, RUSC1, RXRA, SAMD11, SBNO2, SCAF4, SCHIP1, SDC3, SDCCAG8, SDK2, SEC14L5, SEC31B, SEL1L3, SELENOM, SEMA3B, SEMA5A, SEMA6C, SEPTIN5, SEPTIN6, SEPTIN9, SEZ6L2, SF3B2, SFMBT2, SGK1, SH2B3, SH2D3A, SH3GL1, SH3KBP1, SHANK2, SHISA2, SHISA9, SHMT2, SHROOM1, SHROOM2, SIGIRR, SIK1, SIPA1, SKI, SLC12A8, SLC16A3, SLC16A5, SLC16A8, SLC1A4, SLC25A29, SLC26A2, SLC2A4RG, SLC40A1, SLC41A3, SLC43A2, SLC49A3, SLC4A11, SLC6A17, SLC6A8, SLC9A3, SLCO3A1, SLFN12, SMO, SMS, SNAPC2, SND1, SNUPN, SOD3, SORBS2, SORBS3, SOX9, SP6, SPATA20, SPATC1, SPEG, SPNS2, SPOCK1, SPSB1, SPTBN5, SRC, SRCIN1, SRGAP3, SRP68, SRRM3, SSBP4, ST14, ST3GAL2, STAP2, STK3, STMN3, STX16, STX1A, STX1B, SULT1A1, SULT2B1, SYBU, SYNE1, SYNPO, SYT15, SYT7, TACC1, TACC2, TAGLN2, TAPBP, TAPT1, TBX2, TCEA2, TCF7L1, TCIRG1, TEDC1, TFAP2A, TFAP2C, TGIF2, THAP4, THNSL2, TIMM13, TIMP3, TLE3, TMBIM1, TMC6, TMEM131L, TMEM164, TMEM25, TMEM51, TMEM98, TMPRSS2, TMTC1, TMUB1, TNFAIP2, TNFRSF6B, TNK1, TNS2, TNS3, TONSL, TP53I13, TP73, TPM2, TPO, TRABD, TRADD, TRAPPC9, TRIL, TRIM17, TRIM29, TRIM36, TRIM59, TRPM2, TRPM8, TSPAN15, TTC7B, TTF1, TUBB2B, TUBB6, TUT4, TXNRD1, UBE2M, UBTF, UCKL1, UGT3A2, UQCC4, USP10, VASH1, VAV1, VPS28, VSIG10L, VWA5B2, WDCP, WDR18, WDR24, WDR45, WDR90, WIZ, WNK4, WNT7B, WRAP73, WWOX, WWTR1, YDJC, YOD1, ZBED4, ZBTB22, ZBTB45, ZBTB7A, ZDHHC24, ZFHX3, ZFHX4, ZFP28, ZFP64, ZFPM1, ZFTA, ZFYVE28, ZMIZ1, ZNF135, ZNF264, ZNF274, ZNF441, ZNF462, ZNF467, ZNF48, ZNF497, ZNF503, ZNF512, ZNF513, ZNF518B, ZNF529, ZNF608, ZNF655, ZNF71, ZNF710, ZNF718, ZNF746, ZNF747, ZNF764, ZNF765, ZNF786, ZNF844, ZNHIT3, ZSCAN18

Column: 41598_2017_3837_MOESM2_ESM.xls-T47D_HyperDMR-SYMBOL
Caption: Infinium 450 K statistics for each cell line was in the Supplemental Material Section **2**  Suppl. Dataset
Genes (623): ABCA1, ABCG1, ABL1, ABR, ACAP1, ACAP3, ACD, ACOT2, ACOT4, ACP1, ADAMTS15, ADAMTSL4, ADAP1, ADAT3, ADM, AFF3, AGAP1, AGAP3, AGRN, AHDC1, AHNAK, ALDH1A3, AMZ1, ANKMY1, ANKRD11, ANP32A, ARHGAP23, ARHGAP27, ARHGAP40, ARHGAP45, ARHGDIA, ARHGEF40, ARHGEF6, ARID3A, ARL4D, ARRDC2, ARSG, ARTN, ATG13, ATP10A, ATP8B1, ATP8B2, B3GALNT1, BAIAP2, BCKDHB, BCL2L1, BCL2L11, BCL7A, BCOR, BDH1, BEX3, BICRA, BLVRA, BLVRB, BNIP3, BRF1, BRPF1, BTBD2, BTBD6, BUB1, BUB3, C1orf198, C6orf132, CABLES1, CACNA1D, CACNA1H, CAMSAP1, CARD10, CARM1, CBFA2T3, CBLC, CBX4, CBX8, CCDC57, CCDC9B, CCND1, CD151, CD47, CD63, CDC42BPG, CDC42EP1, CDC50B, CDCA4, CDCP1, CDH1, CDK6, CDYL, CEBPA, CELSR1, CEP104, CHD5, CHD7, CHLSN, CHTF18, CITED4, CLDN15, CLDN4, CLDN7, CLIC6, CLIP2, CMIP, CMYA5, CNKSR1, CNN3, CNPY4, COL18A1, COL5A1, COL6A1, COL7A1, CPLX1, CPT1A, CRACR2B, CRAMP1, CRIP1, CRIP2, CRISPLD2, CRLF1, CRYBG2, CSK, CSNK1A1L, CSNK1G2, CTSD, CTSZ, CUX2, CXCL12, CYB561, CYB5A, CYP1B1, CYTH3, DAB2IP, DAGLA, DAZAP1, DCDC2, DDAH2, DDIT3, DDRGK1, DDX54, DENND2D, DGAT1, DGLUCY, DIDO1, DIP2C, DIPK1B, DIXDC1, DLX1, DLX3, DNAAF5, DNAJA4, DNAJB12, DNASE2, DOCK1, DPP9, DSG2, DSP, DTNB, DUS1L, DUSP8, DVL1, E4F1, ECHDC2, ECHDC3, EDN1, EFHD1, EFNA1, EFNA3, EGLN3, EHD2, ELF3, ELL3, ELMO3, EMD, ENOSF1, ENTPD2, EPAS1, EPCAM, EPHA1, EPOP, EPS8L2, ESRP2, EVL, EXD3, F2RL1, FAAH, FAM110A, FAM114A1, FAM131A, FBXL18, FBXL5, FBXO2, FBXO21, FBXO32, FBXO41, FHL2, FKBP10, FKRP, FLNA, FMNL1, FOXA1, FOXD2, FOXK1, FRAT1, FUT1, FUT2, FZR1, GALE, GALNT3, GALNT6, GASK1B, GATA3, GCAT, GFER, GGT1, GINS2, GLDC, GLI4, GLUL, GNAS, GNMT, GOLGA7B, GOLM1, GPR158, GPR160, GPRC5C, GRB10, GRHL2, GRHL3, GRIK3, GRIN1, GRTP1, GRWD1, H1-0, HDAC7, HIVEP3, HLCS, HMG20B, HNRNPM, HOXB2, HOXB3, HOXC11, HOXC13, HOXC9, HPCAL1, HPN, HR, HRAS, HS6ST1, HSD17B1, HSDL1, HSPA4L, HTATIP2, IBA57, IDUA, IFITM10, IFT140, IGF1R, ILDR1, IMPDH1, INF2, IQSEC1, IRF2BPL, IRF6, IRS1, IRX2, IRX3, IRX5, ITGA6, ITGB4, ITPK1, KAZALD1, KAZN, KCNB1, KCNC3, KCNMB3, KCTD1, KCTD15, KDM2A, KDM2B, KDM4B, KEAP1, KIFC3, KLC1, KLF4, KLHDC9, KREMEN1, KRT19, KRT23, LAD1, LAMA3, LARGE2, LDOC1, LHFPL2, LIN28A, LMF1, LMNB2, LMNTD2, LMX1B, LPAR2, LRATD2, LRCH4, LRRC56, LRRC8E, LRRFIP1, LRRK1, LRRN1, LRRN2, LTBP3, LYNX1, LYSMD1, MACROD1, MAGI1, MANEAL, MAP6D1, MAPK11, MAPK13, MAPK14, MAPK15, MAPT, MARVELD2, MAST4, MBD1, MBD6, MCF2L, MCM2, MCOLN1, MCUB, MELTF, METRNL, MFHAS1, MGRN1, MICALL1, MICALL2, MLLT1, MLLT6, MLXIP, MMP15, MOB2, MPDU1, MRPS6, MTA1, MVP, MYNN, MYO15B, MYO1D, MZF1, NADK, NAGA, NALF1, NBEAL2, NCOR2, NDUFAF8, NEB, NECAB3, NEK6, NFIC, NFIX, NHERF2, NIBAN2, NLGN4X, NLRX1, NOL4L, NOTCH3, NPEPL1, NPNT, NSUN7, NTN1, NTN4, NXN, OAZ1, OBSCN, ODAD3, OLFM1, OSBP2, OVOL1, P2RX2, P2RX4, P3H4, P4HTM, PAK4, PARD3, PARD6A, PCSK4, PCSK6, PDCD6, PDXK, PDZRN3, PER3, PEX16, PFKFB3, PHACTR2, PHF19, PHLDA3, PIM3, PITX1, PKIB, PKP3, PLCXD1, PLD1, PLEC, PLEKHA7, PLEKHG5, PLEKHM1, PLP2, PLSCR3, PLXNB1, PLXNB2, PNPLA4, PNPLA6, POFUT2, POLD2, PON3, POU2F3, PPFIA3, PPP1R13B, PPP2R2C, PRAF2, PRICKLE3, PRKAG2, PRKAR1B, PRKCD, PRKCZ, PRKRA, PTGES, PTK2B, PTK6, PTMA, PTPRS, PTPRU, PTTG1IP, PUSL1, PWWP2B, PXDN, PXYLP1, RAB11FIP1, RAC3, RAI1, RAP1GAP2, RAPGEFL1, RARA, RASGEF1A, RASSF1, RASSF7, RCCD1, REEP6, RGL3, RGS12, RGS3, RHBDF1, RHEB, RHOD, RIPK4, RIPOR3, RNF135, RNF208, RNF220, ROBO2, RPUSD1, RPUSD3, RRBP1, RSAD1, RTKN, RTL8B, RTN4RL1, RUFY1, RUNX1, RXRA, SBNO2, SCAMP4, SCIN, SCNM1, SCNN1A, SEMA6C, SENP3, SERF2, SFMBT2, SH2B3, SH3BP2, SH3YL1, SHANK2, SHC2, SIGIRR, SIPA1, SIPA1L3, SKAP1, SLC12A7, SLC12A8, SLC16A5, SLC16A6, SLC19A1, SLC25A1, SLC25A29, SLC26A1, SLC27A5, SLC34A3, SLC44A2, SLC49A3, SLC5A3, SLC75A1, SLC9A3, SLITRK5, SNED1, SORBS3, SPDEF, SPINT2, SPTBN2, SPTBN4, SRRM2, SSH1, SSH3, ST14, ST6GALNAC2, STARD10, STARD3, STC2, STK25, STRN4, STX2, SULT1A1, SUSD3, SVIL, SYT7, SYTL1, TACSTD2, TADA2B, TAF6, TAPBP, TAPT1, TBC1D16, TBC1D22A, TBCD, TCEA3, TCF7L1, TCHP, TDRD5, TEAD3, TEDC1, TENT5B, TFAP2A, THNSL2, TLE1, TLE5, TMC6, TMEM102, TMEM106A, TMEM184A, TMEM25, TMEM44, TNFAIP2, TNFSF13, TNK2, TNRC18, TNS3, TOM1, TP53INP1, TP53INP2, TPCN2, TPM4, TPP1, TPRN, TRIL, TRIM17, TRIM45, TRIP10, TRPM2, TRPM8, TSPAN9, TSTD1, TTC39A, TTC9, TUSC3, UAP1L1, UBE2M, UCK1, UNKL, UQCRC1, USP10, UST, VPS26C, VWA5B2, WDR18, WDR27, WDR90, WFS1, WIZ, WNT7B, WTIP, WWC2, WWOX, WWTR1, XAB2, XRCC3, YBX2, YIF1B, ZBTB22, ZBTB7A, ZBTB7B, ZC3HAV1, ZC3HAV1L, ZFP28, ZFP3, ZFPM1, ZFYVE28, ZG16B, ZMIZ1, ZMYM2, ZMYND10, ZNF135, ZNF236, ZNF358, ZNF385A, ZNF418, ZNF467, ZNF518B, ZNF529, ZNF595, ZNF703, ZNF710, ZNF718, ZNF747, ZNF777, ZNF787, ZNF827, ZNF844, ZYG11A

Column: 41598_2017_3837_MOESM2_ESM.xls-T47D_HypoDMR-SYMBOL
Caption: Infinium 450 K statistics for each cell line was in the Supplemental Material Section **2**  Suppl. Dataset
Genes (501): A1BG, ABCA2, ABCB10, ABCD1, ABR, ACADS, ACBD4, ACE, ACSF2, ACTA1, ADAMTS13, ADAMTS15, ADAP1, ADGRB2, ADM2, AGRN, AHNAK2, AIF1L, AJM1, AK8, AKAP12, ALDH1A3, AMH, AMIGO3, AMOTL1, AMZ1, ANAPC2, ANKRD13B, ANKRD34A, ANO1, ANO8, APBB2, ARB2A, ARFGEF3, ARHGAP23, ARHGAP27, ARHGAP4, ARHGAP45, ARHGEF10, ARHGEF10L, ARHGEF16, ARHGEF7, ARID3A, ARSD, ASPSCR1, ASTN2, ATP10A, ATP11B, ATP5F1D, ATP9B, B4GALNT4, BAIAP2, BAIAP2L2, BCAP31, BCL2L11, BCL6, BCOR, BICDL2, BSG, BUB3, C3orf62, C6orf132, CABIN1, CABLES2, CACNA1H, CALML4, CAMK1D, CARS2, CASZ1, CAVIN1, CBFA2T3, CBS, CCDC12, CCDC85A, CCDC85B, CCDC85C, CCDC97, CCL28, CD81, CDH3, CELSR1, CELSR3, CFD, CHLSN, CHST11, CIT, CKB, COL18A1, COL7A1, CPAMD8, CPLX1, CPNE7, CRIP2, CRLF1, CROCC, CTBP2, CTSA, CTXN1, CUX1, CUX2, DAB2IP, DAGLA, DDHD1, DGKQ, DNM2, DOT1L, DRAP1, DUSP8, DVL1, EBF4, ECE2, EEF1A2, EEF1D, EFS, EGFR, EHD1, ENDOD1, EPHA10, EPHA4, EPS8L1, EPS8L2, ESPN, ESS2, EVC, EXT1, FADS2, FAM110B, FAM131A, FAM193A, FAM43A, FBRSL1, FBXL16, FBXL8, FBXO17, FEZ1, FGFRL1, FIBP, FLT4, FNBP1, FOXJ1, FOXP4, FRMD3, FRMD4A, FRMD6, FSTL1, FZD5, GABBR1, GAS6, GAS7, GATA2, GBF1, GDI1, GFM1, GLI3, GMDS, GMPPA, GNA12, GNAS, GOLGA3, GOLGA8A, GPNMB, GPR132, GPR153, GPR158, GPR176, GPSM1, GPT, GRIK3, GRIN1, GSDMD, GSN, GTF2IRD1, HEXIM1, HOOK2, HOXB3, HOXC13, HOXC4, HOXC5, HOXC6, HOXC8, HSD17B1, HSF4, IDUA, IFFO2, IGDCC3, IGSF9, IL17RA, IL17RC, IL17RE, INF2, INHBB, IQSEC1, IRAK1, IRF7, IRX2, IRX3, ITGB4, ITPKA, ITPKB, JPH2, KAZN, KCNC3, KCNH1, KDM2B, KDM4C, KIAA1191, KIFC3, KLF13, KLF4, KLF6, KLHDC4, KLHDC7A, KREMEN1, LAMA3, LAMA5, LAMB1, LAMC1, LEMD2, LIME1, LIMS1, LMF1, LMNTD2, LMX1B, LPAR1, LRRC14, LRRC8D, LRRK1, LSR, LTBP2, LTBP4, MACROD1, MAD2L2, MAEA, MAFG, MAGI1, MAML2, MAN1C1, MAN2B1, MAP3K6, MARVELD1, MCAM, MCF2L, MCFD2, MDGA2, MDK, MEGF6, MELTF, MEX3A, MGA, MICAL1, MINPP1, MKX, MOB2, MRPL36, MSI1, MXRA8, MYH14, MYLK, MYO15B, NAPRT, NBEAL2, NBL1, NCOR2, NDUFS6, NFATC1, NFATC3, NFIC, NFIL3, NFIX, NGEF, NHERF2, NICOL1, NMNAT2, NOL4L, NOTCH3, NOXA1, NPAS1, NR2F2, NR2F6, NR3C1, NTN1, NXPH4, OBSCN, OBSL1, ODC1, OLFM1, OPLAH, OSR2, P2RY6, PACS2, PACSIN3, PALLD, PANK4, PARP10, PAX9, PCDH7, PCDHA1, PCDHA11, PCDHA3, PCDHA4, PCDHA5, PCDHGA1, PCDHGA10, PCDHGA6, PCDHGA7, PCDHGB1, PCDHGB2, PCDHGB4, PCDHGB5, PCDHGC3, PCP4L1, PDE4DIP, PDZD4, PFKFB3, PGPEP1, PHACTR1, PHLDB3, PHPT1, PIP5K1C, PITX1, PKD1, PKD1L1, PKN1, PKP3, PLCD1, PLD3, PLEC, PLEKHG4B, PLEKHG5, PLIN3, PLIN4, PLXND1, PMEPA1, PPP1R13L, PPP1R16A, PPP2R2C, PPP2R5C, PRKAG2, PRKCZ, PRRT3, PSENEN, PSMA1, PSTPIP2, PTDSS2, PTGER4, PTGR3, PTK6, PTPN18, PTPRF, PXDN, RAB11FIP3, RAB11FIP4, RAD52, RAPGEFL1, RARA, RARG, RASA3, RASSF1, RASSF7, RBM38, RFX1, RFX2, RGS3, RHPN2, RIPOR1, RNF123, RNF166, RNF216, RNF220, RNF223, RPTOR, RSRC1, RTN4RL1, RUNX2, RXRA, SACK1G, SAMD11, SBNO2, SCHIP1, SDC3, SDCCAG8, SEC14L5, SEC31B, SEMA3B, SEMA6A, SEMA6C, SEZ6L2, SF3B2, SH2B3, SH2D3A, SH3BGRL3, SH3GL1, SHANK2, SHROOM1, SIM2, SIPA1, SIX4, SKAP2, SKI, SLC12A8, SLC16A3, SLC16A8, SLC27A3, SLC2A4RG, SLC49A3, SLC4A11, SLC6A17, SLC9A3, SLFN13, SMTN, SND1, SOD3, SORBS2, SOX2, SOX9, SP6, SPATC1, SPATS2L, SPTBN4, SPTBN5, SRC, SRCIN1, SRGAP3, SRP68, SRRM3, SSBP4, ST14, STAP2, STK3, STX1A, SYMPK, SYNPO, SYT15, SYT7, SYTL1, TACC1, TACC2, TAGLN2, TFAP2A, TFAP2C, THAP4, TIGD5, TIMP2, TLE3, TMC6, TMPRSS2, TNFRSF6B, TNK1, TNK2, TONSL, TP73, TPM2, TPM4, TPO, TRABD, TRADD, TRAPPC9, TRIL, TRIM29, TRIM36, TRIM47, TRIM59, TRIM65, TRPM2, TSPAN4, TTC28, TTC7A, TTF1, TUBB2B, TUBB6, TXNDC12, TXNRD1, TXNRD2, UBTF, UCKL1, UQCC4, USF2, USP4, VAV1, VPS28, VSIG10L, WDR24, WNT7B, WRAP73, YDJC, ZBED4, ZBTB7A, ZC3H3, ZFHX3, ZFPM1, ZFTA, ZFYVE28, ZMIZ1, ZNF185, ZNF292, ZNF462, ZNF497, ZNF503, ZNF608, ZSCAN18, ZSWIM6

Column: 41598_2017_Article_3837.nxml--Gene
Caption: respectively, then bisulfite-converted with EZ DNA Methylation-Gold Kit (ZYMO RESEARCH). The DNA sequences of **1**  Primers used for pyrosequencing experimentHOXA3TAF6ARSLC9A3R2ALAS1FASTKCRIP2GNB2FGFRL1HOXC5THNSL2HRAS
Genes (12): ALAS1, AR, CRIP2, FASTK, FGFRL1, GNB2, HOXA3, HOXC5, HRAS, NHERF2, TAF6, THNSL2
